Source: Rummagene, which extracts columns of genes from supplementary tables. Genes are given as human symbols even where the study used another organism, and not in the table's order.

Genes (10): STAT1 ITCH FOXP3 CYBB PIK3CG MALT1 IL2RA BACH2 DOCK8 AIRE
Column: nihms-1675352.nxml--Genetic_defect
Caption: to a single gene defect, and the mechanisms that are implicated are listed in **Table 1**  Main monogenic PIDs related to Treg-deficiency/dysfunctionFOXP3IL2RAITCHBACH2LRBA CTLA4DOCK8MALT1STAT1STAT3STAT5BAIRERAG1 or RAG2BTX1CYBBWASpPIK3CG

Paper: PMC8446091
